Paper: PMC8306042
Gene lists read by software from the paper's tables and supplementary files (Rummagene). Names were converted to human gene symbols, whatever the organism studied; row order is not kept.

Column: ijms-22-07308.nxml--Fraction_N
Caption: 77Se were exponentially curve-fitted to extract t1/2, as described previously (see Figure 6a and **Table 2**)  Summary of the distinct features for each fraction collected according to the SEC-ICP MS chromatogramk1/2 76Se, nMF1F2F3F4F5F6F7
Genes (5): F3, F7, ATP5PF, F5, F2
